Paper: PMC6739105 (part 6 of 20)
Gene lists read by software from the paper's tables and supplementary files (Rummagene). Names were converted to human gene symbols, whatever the organism studied; row order is not kept.

Column: aau4139_Table_S2.xlsx-CMCFinalOut-Unnamed_55
Caption: Table S2
Genes (1708): ABCA3, ABCB7, ABCC12, ABCE1, ABHD10, ABHD13, ABHD3, ABI2, ABI3BP, ABL2, ABLIM2, ABTB1, ABTB2, ABTB3, ACAA2, ACAD8, ACBD3, ACKR1, ACOX1, ACSS1, ACTG1, ADAMTSL1, ADCY1, ADCY3, ADCY5, ADCY6, ADGRB1, ADGRG1, ADH5, ADORA1, ADRM1, AFAP1, AFF1, AFG3L2, AFMID, AGAP2, AGL, AHCTF1, AIDA, AIF1L, AIFM3, AKAP5, AKAP7, AKIP1, AKTIP, ALDH1A1, ALDH1L1, ALDOA, ALKBH4, AMER2, AMFR, ANAPC2, ANGEL2, ANKFY1, ANKH, ANKLE2, ANKRD28, ANKRD34C, ANKRD40, ANKRD46, ANKRD62, ANO5, ANO6, ANXA7, AP1G2, AP1S3, AP2A1, AP2M1, AP3S1, AP3S2, AP5Z1, APBB1, APBB2, API5, APLF, AQP1, AQP4, ARF3, ARF6, ARFGAP3, ARFIP2, ARHGAP12, ARHGEF25, ARID5B, ARIH2, ARK2C, ARL10, ARL4D, ARL6IP5, ARL6IP6, ARMCX2, ARMCX6, ARPC4, ARPC5, ARPP21, ARRDC4, ASAP1, ASPDH, ASPNAT, ASPSCR1, ASTN1, ASXL2, ATAD3A, ATCAY, ATF7IP, ATG101, ATG13, ATG3, ATG7, ATG9A, ATL1, ATM, ATOH8, ATP2A2, ATP2B2, ATP5F1A, ATP5MF, ATP5MG, ATP5MK, ATP5PF, ATP5PO, ATP6V0D1, ATP6V1B2, ATP6V1C1, ATP6V1G2, ATP8B2, ATR, ATXN10, ATXN1L, ATXN7L3B, AURKAIP1, B3GALT2, B3GALT6, B4GALNT3, B4GAT1, BAALC, BACE1, BACH1, BAG3, BAG4, BAG5, BANF1, BANP, BAP1, BAZ1A, BBLN, BBS10, BBS7, BCAR3, BCAS3, BCLAF3, BCOR, BDP1, BEX1, BEX3, BEX5, BMERB1, BMI1, BMPR2, BNIP3, BOK, BORCS5, BORCS6, BORCS8, BPTF, BRAF, BRD7, BRINP3, BRMS1, BRSK1, BRWD1, BSN, BTBD6, BTBD8, BTBD9, BTF3L4, BTRC, C11orf71, C11orf96, C14orf119, C17orf58, C18orf21, C19orf25, C1QL3, C1S, C1orf115, C1orf216, C2CD2L, C2CD3, C2CD4D, C2orf69, C2orf72, C3orf38, C3orf49, C3orf70, C5orf24, C6orf120, C8orf34, CABLES1, CACNB2, CALM1, CALM2, CALM3, CALY, CAMLG, CAMTA1, CAPS2, CAPZA2, CARMIL2, CARNS1, CASD1, CASK, CASP4, CAST, CBR4, CCBE1, CCDC138, CCDC149, CCDC186, CCDC25, CCDC43, CCDC57, CCK, CCNDBP1, CCNYL1, CCSER1, CD164, CD2BP2, CD47, CDC42BPA, CDC42EP3, CDH11, CDH18, CDH22, CDK12, CDK19, CDK5R1, CDS1, CEBPG, CEBPZOS, CENPN, CENPS, CEP120, CEP162, CEP350, CEPT1, CERKL, CERS2, CERS6, CES2, CES4A, CETN2, CFAP221, CFAP44, CFAP97, CFL1, CGGBP1, CHAMP1, CHCHD10, CHD2, CHID1, CHMP6, CHRM1, CHST11, CHST9, CHSY3, CHUK, CIAO2B, CIB1, CIBAR1, CITED2, CKAP5, CKS1B, CLDN10, CLDN12, CLN8, CLP1, CLSTN2, CLTB, CLTC, CLVS1, CMIP, CMPK1, CMTM4, CMTR2, CNOT10, CNOT11, CNOT12, CNOT7, CNP, CNTN5, CNTNAP2, COA7, COL18A1, COL22A1, COL4A5, COL5A2, COPB2, COPG1, COPG2, COPS2, COQ2, CORO6, CORT, COX11, COXFA4, CPEB2, CPLX2, CPNE7, CRK, CRPPA, CRYAB, CRYZL1, CSNK1G1, CSNK1G3, CSRNP3, CSRP1, CSTF2T, CTDSP2, CTNNB1, CTNND1, CTR9, CTSF, CTSL, CUL5, CWC15, CXXC5, CYB561D1, CYC1, CYP27A1, CYP4F11, CYP7B1, CYRIB, DAB1, DAPK1, DBI, DBX2, DCAF6, DCAF7, DCK, DCLK2, DCTN1, DCTN2, DCTN5, DDAH1, DDB1, DDRGK1, DDX19A, DDX23, DDX3X, DDX47, DEAF1, DENND11, DENND1B, DENND5A, DENND5B, DENND6B, DEPTOR, DFFA, DGKE, DHX16, DIRAS1, DIRAS2, DISP3, DLAT, DLG4, DLGAP1, DMD, DNAH12, DNAH14, DNAJB12, DNAJB14, DNAJB2, DNAJC13, DNAJC18, DNAJC19, DNAJC5G, DNAJC7, DOLK, DOLPP1, DPF3, DPP10, DPP4, DRD1, DTX3, DUS3L, DUSP19, DYM, DYNC1H1, DYNLT3, DZIP1, ECI2, ECSCR, EDIL3, EEF2, EEIG1, EFHC2, EFNA5, EFR3A, EGF, EGFL7, EID1, EIF1AD, EIF3M, EIF4A1, EIF4A2, EIF4E1B, EIF4EBP2, EIF4ENIF1, EIF4H, EIF6, ELAPOR2, ELFN2, ELOVL2, ELP5, ELP6, EMC7, EML6, ENC1, ENDOD1, ENHO, ENTPD3, ENTPD4, EP400, EPB41, EPHX4, EPM2AIP1, ERC2, ERLIN2, ESRRA, ESYT1, ETFDH, ETNPPL, ETV5, EVL, EWSR1, EXTL1, EXTL2, EYA3, EZH1, F8, FADD, FAF1, FAM131A, FAM133A, FAM181B, FAM185A, FAM204A, FAM20C, FAM217B, FAM220A, FAM228B, FAM229B, FAM241A, FAM3C, FAM47E, FAM91A1, FANCB, FARSA, FASTKD1, FASTKD2, FASTKD4, FASTKD5, FAT4, FAU, FAXDC2, FBLN7, FBXO25, FBXO38, FBXO45, FBXW5, FDX1, FEM1B, FGF17, FGFRL1, FIBIN, FIBP, FIGN, FITM2, FLII, FLNA, FMNL3, FNDC5, FNIP1, FOXG1, FOXJ3, FOXO1, FRAS1, FRMD5, FSD2, FUNDC2, FUT1, FYCO1, FYRD1, FZD5, GABARAP, GABRA5, GABRB2, GABRB3, GABRD, GABRG2, GADD45GIP1, GALNT14, GALNT17, GAN, GAS6, GASK1A, GATD1, GATD3, GDI1, GDPD1, GEN1, GET1, GFPT1, GID4, GIGYF2, GJB1, GJC2, GK5, GLDN, GLMN, GLO1, GLOD4, GLRA3, GLRX, GLRX5, GM2A, GMPR, GNAI2, GNE, GNG2, GNG3, GNG4, GNS, GOLGA1, GOLIM4, GPN1, GPR107, GPR180, GPR19, GPR22, GPR37L1, GPR61, GPRASP1, GPRASP2, GPRASP3, GPSM1, GRAMD2A, GRB2, GRIK1, GRIN1, GRINA, GRK5, GRM1, GRM7, GRM8, GTF2A1, GTF2E2, GTF3C6, GTPBP6, GTPBP8, GUCY1A1, GXYLT1, GYG1, H1-0, H1-4, H2AC20, H2AC21, H2AZ1, H2BC12, H2BC18, H2BC21, H2BC5, HACD2, HADHB, HAPSTR1, HCN1, HDGF, HDGFL2, HECTD2, HECTD4, HELZ, HEPACAM, HES6, HEXIM1, HGS, HIGD1A, HIKESHI, HINT1, HIPK4, HMG20A, HMGB1, HMGB2, HMGN1, HMGN2, HNRNPAB, HNRNPK, HNRNPU, HNRNPUL2, HOMER1, HOPX, HPRT1, HS3ST5, HS6ST1, HSD17B11, HSPA12A, HSPA13, HSPA14, HSPA1B, HSPA4L, HSPD1, HSPG2, HTR1F, HTRA2, HUNK, IARS1, IBA57, ICE1, IFT140, IFT70B, IFTAP, IGF2R, IGSF11, IGSF3, IGSF8, IL34, IL6R, IL6ST, IMMT, IMP3, INF2, ING5, INKA2, INPP5K, INTS14, INTS5, IPO9, IQCK, IRF2BP1, IRF2BP2, ISG15, IST1, ITGA9, ITGB1, ITPR1, ITPRIPL2, ITSN1, ITSN2, JAG2, JAKMIP1, JAKMIP2, JAKMIP3, JAM3, JRK, JUN, KALRN, KAT7, KAZN, KBTBD11, KBTBD2, KCNA2, KCNA3, KCNA4, KCNB1, KCND2, KCND3, KCNE3, KCNJ10, KCNJ9, KCNK1, KCNQ5, KCTD16, KCTD6, KDELR2, KIAA1755, KIF5C, KIFBP, KIRREL1, KLF13, KLHDC1, KLHDC2, KLHDC8B, KLHL14, KLHL15, KLHL28, KLK6, KMT2D, KMT5A, KNDC1, KPNA2, KPNA5, KRT10, KSR2, KYAT1, L1CAM, L3MBTL4, LAGE3, LAMP1, LANCL2, LANCL3, LARP6, LCLAT1, LCMT1, LCOR, LDB2, LDLRAD4, LENG8, LGI3, LHFPL4, LIG4, LIMS1, LLGL1, LMAN2L, LMO4, LMTK1, LMTK2, LONRF2, LPCAT4, LPGAT1, LPP, LRATD1, LRATD2, LRIF1, LRIG2, LRP12, LRP1B, LRRC3B, LRRC51, LRRC55, LRRC58, LRRTM2, LRRTM4, LSM11, LSM12, LSM14A, LSM14B, LSM4, LTAP1, LY6H, LYNX1, LYRM7, LYST, MACO1, MACROD2, MAFK, MAGEE1, MANEAL, MAOA, MAP1A, MAP1LC3B, MAP3K11, MAP3K2, MAP3K5, MAP6D1, MAP7D2, MAPK4, MAPT, MARCHF6, MARCHF9, MBD1, MBD2, MBNL1, MBNL2, MBOAT2, MCHR2, MCRIP1, MCRS1, MCTS1, MDM4, MED21, MED22, MED27, MED9, METAP1, MEX3C, MEX3D, MFAP1, MFF, MFN1, MFSD6, MGA, MGAT3, MGAT4B, MGAT4C, MGAT5, MIB2, MIEF2, MIEN1, MIOS, MLF1, MNS1, MOB2, MON1A, MORF4L1, MORN4, MPDU1, MPPED1, MR1, MRFAP1L2, MROH1, MRPL20, MRPL21, MRPL33, MRPL34, MRPL46, MRPL50, MRPL57, MRPS12, MRPS16, MRPS6, MSANTD4, MSRA, MSRB1, MT1M, MTDH, MTFP1, MTFR1L, MTMR10, MTUS2, MTX3, MVB12B, MYADM, MYBL1, MYL3, MYL6B, MYO10, MYO1C, MYO5A, MZT1, N4BP3, NAA15, NAA20, NAA38, NACA, NACAD, NAP1L1, NAP1L2, NAP1L3, NBR1, NCAM1, NCBP1, NCKAP5L, NCOA5, NCOR2, NCSTN, NDFIP1, NDRG2, NDUFA12, NDUFA6, NDUFA9, NDUFAF2, NDUFAF3, NDUFAF4, NDUFB1, NDUFB10, NDUFB6, NDUFB8, NDUFS3, NDUFV1, NEB, NECAB1, NECTIN3, NEGR1, NEK7, NELFB, NEU4, NF1, NFIA, NFRKB, NFS1, NFU1, NFXL1, NGRN, NHLRC3, NHP2, NIFK, NIPBL, NIPSNAP2, NKRF, NKX6-2, NLGN2, NOC2L, NOL4L, NONO, NOP9, NOVA1, NPM1, NPM2, NPY1R, NQO1, NR2F1, NRGN, NRIP1, NRIP3, NRXN1, NSD1, NSG2, NSMCE1, NT5DC1, NUDT11, NUDT16, NUDT22, NUDT9, NUP155, NUP205, NUP62, NWD1, NXF1, NYAP1, NYAP2, OGA, OSTC, OSTN, OTUB1, OTUD1, OTUD3, OTUD6B, OXR1, P2RY1, P4HTM, PA2G4, PABIR3, PAIP2, PAK1, PAK2, PAM, PANK1, PAPSS1, PAQR7, PAQR8, PARD3, PARG, PARM1, PARP1, PARP6, PARVA, PAXBP1, PBRM1, PBXIP1, PCBP1, PCBP2, PCCA, PCDH9, PCDHGB6, PCDHGB7, PCDHGC4, PCGF5, PCMTD1, PCMTD2, PCNT, PCNX3, PCSK1, PDCD6, PDE2A, PDE7B, PDGFRB, PDHB, PDIA3, PDIA6, PDP1, PEAK1, PEF1, PEG10, PELP1, PEX11B, PEX26, PFKFB3, PGAM5, PGAP1, PGD, PHAF1, PHB1, PHB2, PHC3, PHF10, PHYHIP, PHYHIPL, PI4KA, PIERCE2, PIGA, PIK3AP1, PIK3C2B, PINX1, PIP4K2C, PIRT, PJA1, PJA2, PKIA, PKIG, PLCB1, PLCD1, PLCH2, PLCXD2, PLEKHA2, PLIN1, PLPBP, PLPP3, PLPP6, PLXNB2, PM20D2, PMM2, PMP2, PMPCA, PNISR, PNMA2, PNMA3, PNMA8B, PNRC2, POLG, POLN, POLR1C, POLR1E, POLR2A, POLR3F, POMK, POMP, POPDC3, POU3F2, PPARA, PPFIA4, PPHLN1, PPM1K, PPM1L, PPME1, PPP1CC, PPP1R14C, PPP1R2, PPP1R26, PPP2R2D, PPP2R5E, PPP4R2, PPT1, PRCD, PRDX2, PRDX3, PRELID1, PRKACB, PRKAR1B, PRKCA, PRKCI, PRKX, PRMT9, PRNP, PRPF18, PRPF38A, PRPF40A, PRPF8, PRPS1, PRRC1, PRRC2A, PRRT1, PSAP, PSD3, PSIP1, PSMA5, PSMC3, PSMD1, PSMD2, PSMG3, PSRC1, PTAR1, PTCH1, PTDSS1, PTEN, PTER, PTGDR2, PTGES2, PTGR3, PTK2, PTMA, PTP4A2, PTP4A3, PTPN11, PTPRA, PTPRG, PTPRT, PTTG1IP, PUM1, PURA, PYGO2, QNG1, R3HDM2, RAB11B, RAB15, RAB3B, RAB40C, RAB4A, RAB5A, RAB6A, RAB6B, RAB8B, RABEP2, RAC3, RACK1, RAD23A, RALGAPA1, RALGDS, RANBP2, RAP2B, RAPGEF6, RAPH1, RASGEF1A, RASGRP1, RB1, RBIS, RBM12, RBM14, RBM18, RBM25, RBMS1, RBMX, RBP4, RBPJ, RBSN, RCAN2, RCOR2, RCSD1, RDH14, REEP3, RELN, REPS2, RESF1, RETREG2, RGMB, RGS7, RGS7BP, RHOBTB3, RIC3, RICTOR, RIMKLB, RINT1, RMND5A, RMP64, RNF103, RNF157, RNF169, RNF181, RNF187, RNF26, RNF41, RNF5, RNFT2, RNPC3, RNPS1, ROM1, RPAP2, RPL11, RPL12, RPL14, RPL15, RPL22L1, RPL23A, RPL27A, RPL35A, RPL36A, RPL37A, RPL38, RPL39, RPL41, RPL7, RPL7L1, RPLP2, RPN1, RPP30, RPRM, RPS14, RPS19BP1, RPS21, RPS6KA4, RPTOR, RPUSD4, RRAGA, RRS1, RSL1D1, RSL24D1, RSPO2, RSPRY1, RTL1, RTL8C, RTN1, RTN2, RTP5, RUBCN, RUFY2, RUNDC1, RUSC1, RUSC2, RUVBL2, RXFP1, RXRB, RYR3, S100A13, S1PR1, S1PR5, SAFB, SALL3, SAMD1, SAMD12, SAMD14, SAMD8, SAMTOR, SANBR, SAP18, SARAF, SAT2, SATB1, SAV1, SBNO1, SCAMP5, SCAND3, SCARB2, SCN1A, SCN2B, SCN3A, SCN3B, SCN8A, SCO1, SCOC, SCRN1, SCRN3, SDC2, SDC3, SDCBP, SDE2, SEC13, SEC16A, SEC24C, SELENOF, SELENOH, SELENOT, SELENOW, SEMA3E, SENP2, SENP3, SENP6, SENP7, SENP8, SEPSECS, SEPTIN5, SERF2, SERINC3, SERPINI1, SESN2, SESN3, SETD2, SEZ6L2, SF1, SF3A3, SFI1, SGCB, SGCZ, SGF29, SGMS1, SGSM1, SGSM2, SGTB, SH2B1, SH2D1B, SH2D5, SH3BGRL2, SH3GL3, SH3GLB2, SHANK1, SHC2, SHC4, SHH, SHISA6, SHISA7, SHISA9, SHISAL1, SHQ1, SHTN1, SIAH2, SIK2, SIK3, SIN3A, SIRPA, SIVA1, SKP1, SLC12A5, SLC13A4, SLC22A15, SLC22A24, SLC22A5, SLC22A8, SLC24A3, SLC25A18, SLC25A22, SLC25A32, SLC25A33, SLC25A4, SLC25A42, SLC25A46, SLC27A4, SLC2A13, SLC35B1, SLC35B2, SLC35B4, SLC35G2, SLC39A1, SLC3A2, SLC41A2, SLC5A11, SLC5A3, SLC67A2, SLC6A17, SLC9A6, SLITRK2, SLITRK4, SMARCA5, SMDT1, SMG5, SMG8, SMIM10L2A, SMIM12, SMIM14, SMIM26, SMIM30, SMU1, SNN, SNRNP48, SNTB2, SNX12, SNX2, SNX33, SOCS6, SORCS3, SOWAHA, SP1, SP3, SPDYE1, SPHKAP, SPIRE1, SPOCK1, SPOPL, SPPL3, SPRED1, SPRED2, SPRY3, SPTAN1, SPTBN2, SPTBN4, SPTSSB, SQSTM1, SRD5A1, SRGAP3, SRP68, SRP72, SRPK2, SRRM3, SS18, SSRP1, SSTR2, STAM, STAT5B, STK32C, STK39, STMN3, STRBP, STT3B, STX8, STXBP5, STXBP5L, SUMO2, SUMO3, SUOX, SUZ12, SV2B, SVIP, SVOP, SYNC, SYNPO, SYT12, TAB3, TACC1, TAF13, TAF1D, TAF8, TAFA1, TAFA5, TAMALIN, TAOK1, TAOK2, TARS2, TBC1D4, TBK1, TCEA2, TCEAL2, TCEAL9, TCF12, TCF25, TCHP, TCIM, TCTN1, TECPR1, TENM3, TENM4, TENT2, TERF1, TERF2IP, TET3, TGFA, TGOLN2, THADA, THAP12, THAP4, THAP5, THEMIS, THOP1, TIPARP, TIPRL, TLE1, TM2D3, TM6SF1, TM7SF2, TMBIM6, TMED10, TMED4, TMEM108, TMEM129, TMEM130, TMEM132B, TMEM145, TMEM151A, TMEM151B, TMEM161B, TMEM164, TMEM165, TMEM167A, TMEM167B, TMEM170B, TMEM178B, TMEM18, TMEM181, TMEM183A, TMEM184B, TMEM186, TMEM200C, TMEM229A, TMEM229B, TMEM231, TMEM254, TMEM258, TMEM43, TMEM47, TMEM64, TMEM65, TMEM70, TMF1, TMPPE, TMT1A, TMTC2, TMX3, TNIK, TNIP1, TNKS, TOM1L1, TOM1L2, TOMM20, TOP1, TOPBP1, TOPORS, TOR1AIP1, TOR1AIP2, TP53BP2, TP53I11, TP53RK, TPM4, TPP1, TPPP, TPPP3, TPRN, TRAF2, TRAF6, TRANK1, TRAPPC1, TRAPPC11, TRAPPC2L, TRIM13, TRIM27, TRIM33, TRIM36, TRIM4, TRIP12, TRMT9B, TRRAP, TRUB2, TSC1, TSHZ1, TSHZ2, TSLIG2, TSN, TSPAN33, TSPAN5, TSPYL1, TSPYL4, TTC39C, TTLL11, TTLL7, TUB, TUBB, TVP23B, TWF2, TXNRD1, U2SURP, UACA, UBALD2, UBE2E1, UBE2E3, UBE2H, UBE2M, UBE2QL1, UBE2V2, UBE3B, UBE4A, UBL5, UBL7, UBLCP1, UBR1, UBXN2A, UBXN2B, UBXN7, UCHL1, UCK1, UCK2, UMAD1, UNC80, UQCR10, UQCRB, UQCRH, UQCRQ, URB1, URM1, USF1, USF3, USP12, USP19, USP32, USP39, USP43, USP49, USP7, USPL1, VAMP2, VAV2, VBP1, VCPIP1, VDAC1, VDAC2, VEGFB, VIPAS39, VKORC1L1, VPS37C, VPS37D, VPS52, VPS72, VPS8, VSTM2A, VWA1, VWA3A, VWC2, VWC2L, WARS1, WASF2, WDPCP, WDR17, WDR19, WDR33, WDR48, WNT7B, WSB2, WSCD1, WTAP, XKR4, XPNPEP3, XPO6, XPOT, XPR1, XRCC6, XTBD1, YAE1, YARS1, YME1L1, YPEL2, YTHDF3, YWHAQ, ZBED8L, ZBTB18, ZBTB20, ZBTB33, ZBTB34, ZBTB38, ZBTB40, ZBTB5, ZBTB7A, ZBTB7B, ZCCHC14, ZCCHC2, ZCCHC9, ZDBF2, ZDHHC13, ZDHHC14, ZEB2, ZER1, ZFAND2A, ZFHX2, ZFP14, ZFP3, ZFP91, ZFPM2, ZFTRAF1, ZFYVE1, ZFYVE27, ZFYVE9, ZHX1, ZHX3, ZIC4, ZIK1, ZKSCAN7, ZMAT1, ZMAT2, ZMAT4, ZMYM6, ZNF101, ZNF12, ZNF121, ZNF136, ZNF189, ZNF234, ZNF24, ZNF250, ZNF253, ZNF254, ZNF260, ZNF276, ZNF318, ZNF32, ZNF322, ZNF326, ZNF333, ZNF354C, ZNF382, ZNF385A, ZNF398, ZNF41, ZNF417, ZNF420, ZNF429, ZNF433, ZNF445, ZNF45, ZNF460, ZNF461, ZNF462, ZNF471, ZNF473, ZNF480, ZNF483, ZNF490, ZNF507, ZNF525, ZNF527, ZNF529, ZNF540, ZNF544, ZNF546, ZNF548, ZNF562, ZNF571, ZNF573, ZNF585B, ZNF587, ZNF608, ZNF609, ZNF641, ZNF646, ZNF652, ZNF655, ZNF662, ZNF664, ZNF675, ZNF692, ZNF699, ZNF700, ZNF704, ZNF706, ZNF71, ZNF740, ZNF746, ZNF75D, ZNF770, ZNF771, ZNF776, ZNF780A, ZNF792, ZNF804B, ZNF823, ZNF827, ZNF830, ZNF84, ZNF844, ZNF853, ZNF91, ZRANB2, ZSCAN29, ZSWIM5, ZXDA, ZYG11B

Column: aau4139_Table_S2.xlsx-CMCFinalOut-Unnamed_57
Caption: Table S2
Genes (1564): ABCB10, ABCF1, ABHD6, ABLIM2, ABRACL, ACADSB, ACBD7, ACOT11, ACOX1, ACSL3, ADARB1, ADARB2, ADCY1, ADCY9, ADGRG1, ADO, ADORA1, ADSS1, AFF1, AGRN, AHCYL1, AHNAK2, AIDA, AJM1, AKAP17A, AKAP5, AKR1C1, AKR7A3, AKT1, ALYREF, AMER2, AMFR, ANAPC2, ANKLE2, ANKRD33B, ANKRD35, ANKRD40, ANKS1B, ANKZF1, ANO4, ANTXR1, ANXA1, AP1G1, AP2A1, AP2A2, AP3S1, APBB1, APBB2, APH1B, APIP, APOD, AQP4, ARF3, ARFGAP3, ARGLU1, ARHGAP24, ARHGAP26, ARHGDIG, ARHGEF11, ARHGEF12, ARHGEF28, ARHGEF3, ARID5B, ARIH1, ARK2C, ARK2N, ARL13B, ARL6IP1, ARMC10, ARNT2, ARPC2, ARPC4, ARPP21, ARSK, ASAP2, ASB6, ASB7, ASMTL, ASPH, ASPHD1, ASPNAT, ATCAY, ATF1, ATF7, ATF7IP, ATG13, ATL1, ATL3, ATMIN, ATP1A1, ATP2B2, ATP5F1A, ATP5F1C, ATP5MC2, ATP5MK, ATP5PD, ATP5PO, ATP6AP2, ATP6V0C, ATP6V0E2, ATP6V1A, ATP6V1B2, ATP6V1C1, ATP6V1G2, ATR, ATRAID, ATXN10, ATXN1L, ATXN7L3B, AUH, AVIL, AZIN1, B2M, B3GALNT1, B3GALT2, B4GAT1, BAALC, BACH1, BAG5, BASP1, BBOX1, BCAP31, BCAS3, BCL2L1, BCOR, BDH2, BEGAIN, BEND4, BEX1, BGN, BICD1, BLOC1S2, BLOC1S4, BMERB1, BMPR2, BNIP3, BOK, BRAF, BRI3BP, BRINP3, BRK1, BTBD2, BTBD6, BTBD9, BUB3, C14orf119, C14orf132, C19orf81, C1QA, C1QB, C21orf91, C2CD2, C2CD2L, C2CD3, C2orf69, C5orf24, C6orf120, C8orf82, CA13, CABLES1, CACNA1E, CACNA2D1, CACNB4, CADM1, CADM2, CALM3, CAMK1D, CAPZA2, CASK, CASKIN1, CASKIN2, CAVIN1, CBX6, CCDC14, CCDC149, CCDC178, CCDC25, CCDC30, CCDC43, CCDC66, CCDC85B, CCDC85C, CCDC90B, CCND1, CCNG2, CCNL2, CCPG1, CCSAP, CCT2, CCT3, CCT5, CD163, CD2AP, CD302, CD55, CD63, CDC42SE1, CDH22, CDK19, CDK5R1, CDS1, CELF5, CELSR2, CENATAC, CEND1, CENPX, CEP120, CEP131, CEP162, CEP170, CEP19, CEP295, CEP57L1, CEPT1, CERS1, CERS6, CES2, CES4A, CFAP126, CFAP221, CFAP299, CFAP44, CFL1, CHAF1A, CHAF1B, CHAMP1, CHCHD10, CHCHD6, CHD1, CHD2, CHD3, CHIC1, CHID1, CHKA, CHLSN, CHM, CHMP1A, CHMP7, CHP1, CHST10, CHST15, CHST6, CHTF8, CHTOP, CIDEA, CIPC, CITED2, CKAP5, CKB, CLASP2, CLIC4, CLSTN2, CMIP, CMPK1, CMTM4, CMYA5, CNIH2, CNKSR2, CNNM2, CNNM3, CNOT1, CNOT7, CNST, CNTNAP5, COA3, COA4, COA6, COG8, COL22A1, COMMD7, COPB2, COPRS, COPS2, COPS3, COPS8, CORO6, COX18, COX6C, COX7A1, COXFA4, CPLX1, CPLX2, CPNE1, CPNE2, CPNE7, CPT2, CPTP, CSAD, CSGALNACT2, CSRNP1, CSRNP3, CSTB, CSTF2T, CSTF3, CTDSP2, CTNNB1, CTNND1, CTR9, CTXN3, CUX1, CXADR, CYB5R1, CYB5R2, CYC1, CYCS, CYRIA, DAG1, DAPK1, DBI, DCAF1, DCAF16, DCLK1, DCLK2, DCLK3, DCPH1, DCUN1D2, DDAH1, DDB1, DDX10, DDX3X, DDX42, DDX46, DDX47, DEAF1, DEDD2, DEF8, DEGS1, DENND11, DENND1B, DENND5B, DEPTOR, DFFA, DGCR6, DHX16, DHX36, DIO2, DIXDC1, DKK2, DLC1, DLG4, DMXL1, DNAH14, DNAJB14, DNAJB4, DNAJC18, DNAJC19, DNAJC7, DNALI1, DNM3, DOCK5, DOLPP1, DPCD, DPH3, DPP10, DPY19L1, DPY19L3, DRGX, DTX3, DYNC1I1, DYRK1A, DZIP3, EEIG1, EEIG2, EFCAB14, EGLN1, EHMT2, EID1, EIF2AK3, EIF2S1, EIF5B, ELFN2, ELMOD2, ELOVL6, ELP6, EMILIN1, EMILIN3, EML2, ENC1, ENHO, ENSA, ENTPD4, ENTPD6, EPC2, EPHX1, EPHX4, EPS8, ERBB4, ERC2, ERICH3, ERO1A, ERVK3-1, ESRRA, ETF1, ETFA, ETFDH, ETNPPL, ETV5, EVI5L, EXOC3, EXOC6B, EXOSC4, EYA3, FADS3, FAM131B, FAM133A, FAM161A, FAM162B, FAM168B, FAM169A, FAM171A2, FAM199X, FAM204A, FAM220A, FAM228B, FAM3C, FAM53B, FANCM, FASTK, FASTKD5, FAT4, FAU, FAXC, FBXL14, FBXL2, FBXO41, FBXO45, FBXW5, FEM1B, FIP1L1, FIS1, FLII, FLOT2, FLRT2, FLYWCH2, FMN1, FMNL1, FMNL2, FNDC5, FNDC9, FNIP1, FOS, FOXJ3, FOXO4, FREM3, FRRS1L, FSTL1, FTH1, FUNDC2, FUT1, FZD8, G3BP1, GABARAPL1, GABBR1, GABRA5, GABRB3, GADD45GIP1, GALNT11, GALNT17, GALNTL6, GAN, GAS2L3, GAS6, GCNT4, GDI1, GET3, GFM1, GFPT1, GFRA1, GHITM, GIGYF2, GJC2, GKAP1, GLTPD2, GMPR, GNAL, GNAQ, GNG7, GNPDA1, GOLIM4, GOLM1, GPD1, GPHN, GPM6A, GPR153, GPR158, GPR162, GPR22, GPR26, GPR3, GPR37, GPR61, GPR85, GPR88, GPRASP2, GPRC5B, GPSM1, GPX4, GRAMD2B, GRIA1, GRIN2A, GRINA, GRK2, GRM5, GRSF1, GSN, GSPT2, GSTM1, GTF2A1, GTF2E2, GUCD1, GXYLT1, H2AC6, H2BC12, H2BC18, H2BC21, H2BC26, H4C3, HADH, HAX1, HCN1, HDAC11, HDAC3, HDGF, HDGFL3, HDX, HELZ, HEPACAM, HERC4, HEXIM1, HEY1, HIGD1A, HIGD2A, HK1, HMBOX1, HMGB1, HMGB2, HMGN2, HNRNPA0, HNRNPA3, HNRNPAB, HNRNPDL, HNRNPF, HNRNPH1, HNRNPK, HNRNPU, HNRNPUL2, HOOK1, HOPX, HPS3, HR, HS2ST1, HSBP1, HSF1, HSP90B1, HSPA13, HSPA1A, HTR1F, HVCN1, IARS1, IBA57, ICE1, IDH2, IDH3A, IER3IP1, IFNGR2, IFT140, IFT172, IFT70B, IGIP, IGSF11, IKZF1, IL33, ILF2, ILRUN, IMP3, IMPDH2, ING1, INPP5F, INSIG1, INSYN2A, INTS1, IP6K1, IPMK, IPO7, IPO9, IRF2BP2, IRF9, IRGQ, ISLR2, ITGB1, ITPKA, JAKMIP2, JAKMIP3, JAZF1, JCAD, JPT1, JPT2, JRK, JRKL, KALRN, KANK2, KBTBD2, KBTBD6, KCNA2, KCNA6, KCNF1, KCNH7, KCNH8, KCNJ11, KCNJ4, KCNJ9, KCNK12, KCNK3, KCNN3, KCNV1, KCTD13, KCTD7, KDM2A, KDM6A, KIAA1143, KIAA1671, KIAA1755, KIAA2012, KIF19, KIF5B, KLF10, KLF13, KLHDC2, KLHL11, KLHL15, KLHL28, KLHL32, KLHL36, KMT5A, KNDC1, KPNA5, KPNB1, KRT10, KRT222, KSR2, L3MBTL1, LARP1, LARP4, LARP6, LASP1NB, LBHD1, LCMT1, LCOR, LCORL, LENG8, LEO1, LETM1, LHFPL4, LIG4, LIMS1, LIN28B, LIN54, LINGO2, LIX1, LMBRD2, LNP1, LNPK, LONRF2, LOXHD1, LRP1B, LRP8, LRRC14, LRRC42, LRRC4B, LRRC51, LRRC53, LRRC57, LRRC58, LRRC75A, LRRC8B, LRRC8C, LRRC8D, LRRN2, LRRN3, LRRTM4, LSAMP, LSM11, LSM2, LTN1, LURAP1, LUZP1, LUZP2, LYNX1, MACIR, MACO1, MAF, MAFK, MAGED1, MAGEF1, MAGOH, MALSU1, MALT1, MANF, MAOA, MAP10, MAP1A, MAP1LC3B, MAP2K1, MAP3K10, MAP6, MAP7D2, MAPK1IP1L, MAPK8IP1, MAPKAPK2, MAPRE2, MAPT, MARCHF5, MARF1, MARS1, MAT2A, MATCAP1, MBTPS1, MCC, MCMBP, MCRIP1, MCRS1, MCTP1, MDH2, MDM4, MED12, MED14, MESP1, METAP1, METTL6, METTL9, MFAP4, MFF, MFHAS1, MFN1, MGA, MGAT4B, MGAT4C, MGAT5, MICAL2, MID1IP1, MIDN, MIGA2, MIMS1, MIOS, MOAP1, MOB1B, MOB2, MORF4L1, MORN4, MPHOSPH8, MRFAP1, MRPL12, MRPL20, MRPL33, MRPL36, MRPL46, MRPL49, MRPL9, MRPS11, MRPS16, MRPS18B, MRPS22, MRPS23, MRPS6, MRTFB, MT2A, MTCH1, MTCL1, MTF2, MTMR10, MTX3, MYCBP, MYO18A, MYO5A, MYORG, MYT1, MYT1L, MZT1, N4BP3, NAA15, NAB2, NAP1L2, NAP1L5, NAPG, NBEA, NCAM1, NCBP1, NCOR1, NDST3, NDUFA11, NDUFA13, NDUFA6, NDUFAF2, NDUFB1, NDUFB6, NDUFC2, NDUFS2, NDUFS3, NECTIN3, NEK9, NELL2, NEU1, NEURL1B, NEUROD1, NEUROD6, NF1, NF2, NFIA, NFRKB, NFS1, NGRN, NHLRC2, NICOL1, NINJ2, NIPA2, NKAPD1, NLGN2, NLGN4X, NME5, NMT1, NMT2, NOCT, NOL6, NOL8, NOLC1, NOPCHAP1, NPM1, NPTN, NPTX1, NPTXR, NPY, NPY1R, NQO1, NR2F1, NR3C2, NRBP2, NRG3, NRIP3, NRSN1, NRXN1, NSMCE3, NSMF, NT5DC1, NT5M, NTM, NTNG2, NUDT11, NUDT19, NUDT21, NUDT4, NUMA1, NUP62, NUS1, NXF1, NXPH3, OGDHL, OLFML2A, OPA1, OPALIN, ORAI2, OTOS, OTUD6B, OTULIN, P4HTM, PA2G4, PACS2, PAFAH1B2, PAK1, PAK2, PAM, PAN2, PARP16, PARP8, PBRM1, PBX1, PCBD1, PCBP2, PCCA, PCDH10, PCDH19, PCDH9, PCGF5, PCLO, PCMTD1, PCMTD2, PCNX3, PCOLCE2, PCP4L1, PCSK1, PDCD6, PDE12, PDE2A, PDE4DIP, PDGFA, PDP2, PDZD8, PDZRN4, PEG10, PELI2, PELP1, PEPD, PEX6, PFAS, PFDN6, PGAM1, PGAP3, PGD, PHB1, PHF2, PHF8, PHKG1, PHYHIPL, PI4KA, PIGG, PIGO, PIP4K2A, PIP4K2C, PIP4P2, PITPNB, PJA1, PKIA, PKIG, PLCB1, PLEKHM3, PLGLB1, PLPP5, PM20D2, PMPCA, PNMA2, PNMA3, PNMA6F, PNMA8A, PNRC2, POGK, POLR2A, POLR2D, POLR2K, POM121, POMK, POU2F1, PPA1, PPFIA2, PPFIA3, PPFIA4, PPIA, PPIB, PPID, PPIL1, PPM1K, PPME1, PPP1CC, PPP1R2, PPP2R2B, PPP2R5E, PPP3R1, PPP3R2, PPTC7, PRCD, PRCP, PRDX2, PREPL, PRICKLE2, PRKAB2, PRKACB, PRKCA, PRKCE, PRKCI, PRKCSH, PRKD1, PRKDC, PRPS1, PRR14, PRRC1, PRRC2A, PRRT2, PSAT1, PSMA5, PSMB10, PSMB8, PSMC2, PSMC3, PSMD2, PSMD4, PSMD6, PSME3, PTDSS1, PTEN, PTER, PTGDR2, PTGR3, PTK2, PTP4A2, PTPN11, PTPN14, PTPRJ, PTPRK, PTPRM, PTPRN2, PTTG1IP, PUF60, PURG, PWP1, PWWP2B, PXMP2, PYGO1, RAB30, RAB4A, RAB5A, RAB8A, RABGAP1L, RABL3, RACK1, RAD23A, RALGAPA2, RAP1GDS1, RAP2B, RAPGEF2, RASGEF1B, RASGRP3, RBBP4, RBFOX3, RBIS, RBM10, RBM12, RBM33, RBP4, RCAN2, RCC2, REPS2, RESF1, RET, RFNG, RFT1, RFX7, RGS6, RGS7, RHBDD1, RHNO1, RHOB, RHOBTB3, RIC8A, RICTOR, RIMKLA, RIMS2, RMI1, RMND5A, RNASEH1, RND1, RNF128, RNF139, RNF145, RNF168, RNF170, RNF182, RNF187, RNF207, RNF217, RNF220, RNF41, RNF44, RNFT2, RNPC3, RNPEP, RNPS1, ROCK2, RORB, RPL12, RPL13, RPL15, RPL26, RPL36A, RPL39, RPL41, RPL7A, RPLP1, RPLP2, RPN1, RPRD1A, RPS14, RPS28, RPS6KA3, RSL1D1, RTKN2, RTL10, RTL8C, RTN2, RTN3, RTN4RL1, RUSC1, RUSC2, RUVBL2, RXRB, RYK, RYR2, S1PR5, SACM1L, SAE1, SALL2, SALL3, SAP18, SART1, SBF2, SBK1, SCAMP4, SCAMP5, SCAND3, SCCPDH, SCN1A, SCN2B, SCN3A, SCN3B, SCN8A, SCYL1, SDHAF3, SEC11C, SEC31A, SECISBP2, SECISBP2L, SELENOM, SELENOP, SELENOW, SEMA3E, SEMA4A, SEMA4B, SEMA4F, SENP2, SEPTIN5, SEPTIN8, SERTAD1, SERTAD2, SERTM1, SESN3, SETD2, SETD3, SETD7, SEZ6L2, SF3A3, SF3B4, SFPQ, SGCB, SGCZ, SH2D1B, SH3BGR, SH3BGRL3, SHANK2, SHC1, SHH, SHTN1, SIAH2, SIN3A, SIPA1L1, SIRPA, SKA2, SKIC2, SKP2, SLC16A2, SLC18B1, SLC19A2, SLC20A1, SLC22A24, SLC22A9, SLC24A2, SLC25A20, SLC25A33, SLC25A42, SLC25A51, SLC25A6, SLC27A4, SLC2A12, SLC30A10, SLC30A7, SLC35A5, SLC35B4, SLC35C1, SLC35F1, SLC35F6, SLC38A3, SLC43A2, SLC45A3, SLC4A1AP, SLC5A3, SLC60A1, SLC68A1, SLC6A8, SLC71A1, SLC8A1, SLC9B2, SLIT3, SLITRK1, SLITRK4, SLITRK5, SMAD4, SMARCAD1, SMG7, SMIM10L2A, SMIM13, SMIM15, SMIM20, SMIM7, SMOC1, SMURF1, SNAP25, SNAPIN, SND1, SNRK, SNTB2, SNX17, SNX2, SNX27, SOCS5, SOD1, SON, SORCS2, SOWAHA, SOX2, SPAG16, SPATS2L, SPDYE3, SPINDOC, SPNS2, SPRED1, SPRED2, SPRY4, SPRYD3, SPTBN2, SPTSSB, SQSTM1, SREK1IP1, SRP72, SRPRB, SRRM2, SRSF1, SRSF10, SRSF2, SSBP3, SSNA1, SSR1, SSR2, SSRP1, SSTR1, SSTR2, SSU72, ST18, ST3GAL5, STARD10, STAT3, STEAP2, STIP1, STK38L, STOX2, STX17, SUCLA2, SUN1, SUPT4H1, SUPT6H, SUPT7L, SUPV3L1, SUSD4, SV2B, SVOP, SYN2, SYNCRIP, SYNM, SYS1, SYT12, SYT15, SYT2, SYT3, TADA3, TAF13, TAF8, TAFA1, TAFA2, TAOK1, TASOR, TBC1D10B, TBC1D4, TBC1D8, TBCA, TBCEL, TBK1, TBL1XR1, TCAF1, TCEA1, TCEA2, TCEAL3, TCEAL7, TCF4, TCP11L1, TECPR2, TERF1, TEX2, TGFBRAP1, TGS1, THAP12, THAP2, THEMIS, THOC7, THY1, TIGD2, TIPARP, TIPE1, TJAP1, TLCD3B, TLE1, TLE3, TLK1, TM4SF1, TMA16, TMBIM6, TMCC1, TMED10, TMEM100, TMEM121B, TMEM129, TMEM141, TMEM151A, TMEM151B, TMEM167A, TMEM178B, TMEM18, TMEM182, TMEM184C, TMEM200A, TMEM219, TMEM237, TMEM250, TMEM259, TMEM263, TMEM39A, TMEM47, TMEM60, TMEM65, TMEM70, TMPPE, TMX3, TNFRSF11A, TNFSF13, TNIP1, TNKS, TNXB, TOMM7, TOMM70, TOP1, TOR1AIP1, TOR1AIP2, TOX, TOX2, TPM3, TPP1, TRA2A, TRA2B, TRAF6, TRAF7, TRAM1L1, TRANK1, TRAPPC10, TRAPPC11, TRAPPC2L, TRAPPC4, TRAPPC6B, TRAPPC9, TRIB1, TRIM27, TRIM28, TRIM33, TRIM54, TRIM66, TRIP12, TSHZ1, TSPAN7, TSPYL2, TSPYL4, TSR1, TSSC4, TSTD1, TTPAL, TUBA1A, TUBA1B, TUBB, TUBB4B, TUFM, TUFT1, TUG1, TUNAR, TUSC1, TWF1, TWSG1, TXNRD1, UBA7, UBAP1, UBAP1L, UBC, UBE2E1, UBE2E3, UBE2H, UBE2J1, UBE2L3, UBE2Q1, UBE4B, UBL5, UBN2, UBQLN2, UBR1, UBR3, UBXN4, UEVLD, UGP2, UGT8, UHMK1, UNC119B, UNC13B, UNC50, UPF2, UPP1, UQCRFS1, UQCRH, URB1, URB2, USP15, USP19, USP38, USP39, USP7, UTP14A, UTP14C, UTP4, UVRAG, VAMP2, VASN, VAT1L, VCPIP1, VDAC2, VIRMA, VKORC1L1, VPS13A, VPS26C, VPS39, VPS51, VPS52, VPS72, VPS8, VSIG4, VSTM2A, VWA1, VWA3A, VXN, WASF3, WBP2, WDFY3, WDPCP, WDR45B, WDR74, WIPI2, WNK2, WTAP, WTIP, XKR4, XPNPEP3, XPO6, XRCC3, XRCC6, XTBD1, YJEFN3, YPEL4, YTHDF2, YTHDF3, YWHAB, ZBTB10, ZBTB2, ZBTB3, ZBTB33, ZBTB34, ZBTB35, ZBTB38, ZBTB4, ZBTB43, ZBTB44, ZBTB6, ZC3H11D, ZCCHC17, ZCCHC18, ZCCHC7, ZFAND2A, ZFAND2B, ZFHX2, ZFTRAF1, ZFYVE19, ZHX3, ZKSCAN8, ZMAT3, ZMYM3, ZMYM4, ZMYM6, ZNF121, ZNF136, ZNF143, ZNF148, ZNF181, ZNF189, ZNF226, ZNF236, ZNF24, ZNF250, ZNF254, ZNF260, ZNF280D, ZNF282, ZNF318, ZNF32, ZNF335, ZNF33A, ZNF350, ZNF354A, ZNF385B, ZNF394, ZNF395, ZNF41, ZNF44, ZNF441, ZNF442, ZNF449, ZNF460, ZNF483, ZNF486, ZNF507, ZNF518A, ZNF519, ZNF527, ZNF540, ZNF546, ZNF565, ZNF570, ZNF571, ZNF585A, ZNF596, ZNF609, ZNF624, ZNF627, ZNF655, ZNF665, ZNF672, ZNF687, ZNF692, ZNF700, ZNF717, ZNF766, ZNF768, ZNF771, ZNF778, ZNF780A, ZNF782, ZNF791, ZNF792, ZNF793, ZNF799, ZNF804A, ZNF805, ZNF808, ZNF81, ZNF829, ZNF844, ZNF91, ZXDB
